Paper: PMC9617355
Gene lists read by software from the paper's tables and supplementary files (Rummagene). Names were converted to human gene symbols, whatever the organism studied; row order is not kept.

Column: 12887_2022_3706_MOESM1_ESM.docx-0-Gene_name
Caption: at 67 days of age showed an increase in serum bilirubin levels (total bilirubin **1**)  Additional file 1: Table S1. Sixty-one genes in the analysis for the hereditary disorders associated with neonatal and infancy cholestasis
Genes (6): AMACR, CYP7A1, CYP27A1, SLC27A5, UGT1A1, HNF1B

Column: 12887_2022_3706_MOESM1_ESM.docx-0-Gene_name_1
Genes (8): SLC25A13, TRMU, BAAT, ABCC2, LIPA, CFTR, GALT, CLDN1
